Paper: PMC4528086
Source: Rummagene, which extracts columns of genes from supplementary tables. Genes are given as human symbols even where the study used another organism, and not in the table's order.

Column: elife08007s002.xlsx-Up_genes-Supplementary_Table_2
Caption: down-regulated, respectively, in at least one AGS sample (Figure 1A; Figure 1—figure supplement 1A; **Supplementary file 2**)  Significantly up- and down-regulated genes in Aicardi–Goutières syndrome fibroblasts and their gene ontology analysis.DOI: http://dx.doi.org/10.7554/eLife.08007.015
Genes (83): GSTM1, FCRLA, PRG4, GSTT1, PPP1R14C, GAL, PARD6B, COXFA4L3, COL8A1, KRT14, GPAT2, IGF2BP1, PAX9, ZNF280B, MT1F, TENM3, AURKB, CXCL3, KRT16, PTPRN, SPC24, EXO1, SHISA2, RASIP1, SLC35F1, PCLAF, ELFN2, NOS3, ISG15, HMMR, PTTG1, VAT1L, HRCT1, CXCL6, HCLS1, FABP5, CDC45, IL1B, CXCL8, DNER, OASL, KRT19, IL33, HHIP, CXCL1, LXN, CENPM, BST2, TRH, MYBL2, MALL, PLCXD3, FGL2, PIMREG, SKA1, TGM2, RSAD2, CGB5, CDC20, IFI6, APBA2, NPIPB15, GINS2, CXCL5, CDH18, UBE2C, KCNF1, BIRC5, GDF10, MMP10, PI16, PSG4, MMP12, CCL11, ID1, THBD, IFI44L, DES, SKA3, RELN, TM4SF1, ADD2, TK1

Column: elife08007s002.xlsx-Down_genes-Down_regulated_genes
Genes (182): SPON1, CLEC1B, LAPTM5, GPX3, SLC5A3, N4BP2L1, SERPINA5, SMOC2, MASP1, SYTL2, HOXA9, FOXL2NB, NRK, COL4A3, MAF, TMEM132D, SPRY1, PIEZO2, RIPOR2, PRUNE2, PARP8, FGFR2, KCNA4, PAX8, COL4A4, CPNE8, C10orf105, STEAP4, SLC47A1, AKAP6, PTPRE, SELENOP, PHKA1, UBE2QL1, NLGN4X, NCAM1, RFPL4B, TEC, GALNT14, CYP39A1, SLC25A27, BRINP1, TACSTD2, INHBB, COL15A1, TRPC6, LRATD2, CAPN6, ABCA9, TMEM176A, ZSWIM5, ANKFN1, TMEM35A, FAM13C, ARHGAP28, PAX3, A2M, PDK4, SULT1B1, CLEC12A, LYN, PSG2, ACAN, MPP7, SFRP4, TMEM176B, ZNF704, GRIK2, RBP1, SFRP2, GPR37, ENPP5, ASIC3, IGFBP2, ROBO2, PRSS35, GNA14, DNAJC6, IRX6, PREX2, SLCO4A1, CLEC12B, CHST15, TSHR, ARFGEF3, SYNPO2, ITGA8, SMPD3, NTRK2, MEOX2, ECM2, JAM2, PRELP, CLEC2A, PRICKLE1, TNFRSF19, NYAP1, RSPO4, CYP26B1, ITIH5, RNF144A, MBP, PLEKHG1, DAPK1, RERG, LOXL4, PDGFD, VIT, RANBP3L, PTGDS, ALDH3A1, CLCA2, CNTN1, GRIP2, SLC40A1, IGSF10, NRXN2, FMOD, ANKRD33B, AQP9, MYH1, PDE11A, MTUS1, GNAZ, RBP5, APCDD1, RARRES2, SLC24A3, PDK3, NTN1, KCNA3, SRD5A2, SAMD5, NPTX2, DIO2, SEZ6L, FOXL2, KCNJ6, PLXDC1, ADH1B, ENPP4, PPP4R4, PLXNB3, SOD3, LYPD6, TMTC1, GREB1L, CHI3L1, P2RX6, COL10A1, ATRNL1, GASK1B, SDK1, EGFL6, CPZ, CLSTN2, DRD1, ADAMTS5, ADRA2A, LGR5, TM4SF20, SERTAD4, TSPOAP1, MAOA, EMB, DUSP4, AQP1, FRRS1L, PNPLA7, GJA1, STEAP1B, GRIN3A, ABCG2, THBS4, CYP27C1, EPDR1, ST8SIA2, SDK2, COL4A5, DKK2, MYOC, PLEKHA7
